Paper: PMC10689543
Gene lists read by software from the paper's tables and supplementary files (Rummagene). Names were converted to human gene symbols, whatever the organism studied; row order is not kept.

Column: 726_2023_3330_MOESM1_ESM.docx-3-Gene
Caption: Supplementary file1 (DOCX 582 KB)
Genes (7): BCAT1, BCAT2, BCKDHA, BCKDHB, CNDP2, GAPDH, SETD3
